Paper: PMC12603111
Source: Rummagene, which extracts columns of genes from supplementary tables. Genes are given as human symbols even where the study used another organism, and not in the table's order.

Column: 41416_2025_3174_MOESM4_ESM.xlsx-UP_-_OPEN-This_tab_contains_data_where_the_RNA_expression_and_ATAC-seq_peak_values_are_positive_e_g_gene_expression_accessible_chromatin
Genes (209): MTARC1 PLSCR1 NDRG4 KHDC4 LIMS2 BACH1 TRAM1L1 SYNPO2 STAMBPL1 MYORG PRKD3 NRP1 CTSV POLR1E FURIN TBPL1 IQGAP3 TRIM29 TOPORS FIGN SLC16A4 SLC49A3 GRHPR GLI3 NLK CAAP1 TAPBPL BCAP29 KIAA0319 TRMT44 POMT2 HPF1 H2BC6 PARP8 RBBP8 OAS3 SGMS2 ANXA2 TLR3 PCDH7 MAT1A BTC CHODL KYNU CSF2RB RCN1 LCP1 IGSF5 RASSF2 KRT78 SOX6 SLC52A3 ANKRD18B IGF2BP3 MLLT3 DCLK2 ACSL4 ING2 IRF7 MELK KHK FNIP2 RUFY3 SLCO4A1 ENTREP3 TRPV3 MORN3 LAMB1 KLHL5 ZBTB5 JRK NEDD4L FAM169A EML1 CPS1 UCHL1 TNFRSF14 BMP7 RASSF3 CPNE8 OSBP2 TCHH INAVA MCF2L CARD10 GNB4 CMC2 HINT2 DEPDC5 PGCKA1 TMEM52B RRS1 ALCAM BMP3 SPECC1 FADS1 HERC6 DHX58 MBNL3 CFAP97 HOXC4 TAC3 EFNA1 PRIMPOL ZNF829 LRRIQ1 XAGE2 TUSC1 TNFSF15 FBLN1 WRAP53 CRIM1 TRIP13 ZCCHC7 LRRCC1 POMGNT1 MAGEB2 CDH5 HPN CPA4 NEURL3 TOMM5 BASP1 TNFAIP3 SLC16A1 GSAP PPP1R14C WIPF1 TGFBR3 FGFR3 ZNF568 NFX1 SMPD1 UTRN A2ML1 NR4A2 EIF4ENIF1 LZTR1 GPNMB DDX60 FANCG PRMT6 HPGD GRB14 B4GALT6 DLC1 TACC3 FAAH PTPN14 CDC42EP3 MX1 CAV1 ADGRL2 CALD1 CNKSR3 TYRO3 KMO SACK1G INPP5D RNF38 XAF1 ALDH16A1 SCIN MOB3B PRRG4 UTP25 PLIN2 HEG1 MID1 AARD LDOC1 TPM1 ATP10D TRIM47 ID4 MCAM CST6 PGM5 KIF3C FRAS1 CLTA GNE MT1G ANXA1 TGFB2 JAG1 SAGE1 ERVW-1 GALNT17 AFF3 CDKN2A FAM221B CPED1 UBE2K ITGAM MCM2 STXBP6 BFSP1 FAM13A THADA ENDOU SAMD4A ZYG11A VGF CREB5 STON1 NPNT CHMP2B EIF2AK2

Column: 41416_2025_3174_MOESM4_ESM.xlsx-UP_-_OPEN-Unnamed_1; 41416_2025_3174_MOESM4_ESM.xlsx-UP_-_OPEN-Unnamed_13
Genes (208): DLC1 ZCCHC7 TLR3 GNE TBPL1 SLC49A3 NR4A2 POLR1E KRT78 MYORG NEDD4L SAMD4A KIF3C POMGNT1 HOXC4 CPS1 TPM1 B4GALT6 SLC35E2B KHDC4 NDRG4 FAAH ING2 ANXA2 CDC42EP3 CALD1 SLC16A1 EML1 KMO TNFAIP3 GNB4 MCM2 NLK CNKSR3 LCP1 MCF2L GALNT17 FADS1 CREB5 MAGEB2 ZNF829 CHODL RNF38 POMT2 PPP1R14C INAVA GPNMB NRP1 PLIN2 GRB14 STXBP6 A2ML1 ALDH16A1 STON1 XAGE2 PRIMPOL ZBTB5 UCHL1 FAM221B MAT1A THADA ENDOU SLCO4A1 MID1 CST6 HPN EFNA1 CSF2RB UTP25 GSAP TCHH ATP10D SACK1G ENTREP3 CDKN2A FNIP2 KYNU TNFSF15 TAPBPL RCN1 SAGE1 FANCG TRIP13 BMP3 HERC6 INPP5D TYRO3 TNFRSF14 TAC3 BTC TRIM29 ACSL4 OAS3 SCIN JRK TOMM5 IRF7 TACC3 XAF1 CFAP97 BACH1 ANKRD18B SYNPO2 DEPDC5 ITGAM CAAP1 ERVW-1 FAM13A WRAP53 PRRG4 FRAS1 NPNT MOB3B PGM5 ID4 HEG1 CLTA RRS1 LZTR1 ADGRL2 LRRIQ1 SPECC1 PGCKA1 CHMP2B KHK NEURL3 CARD10 PTPN14 EIF2AK2 RBBP8 HPF1 SGMS2 TGFBR3 FGFR3 LDOC1 SLC52A3 KLHL5 MLLT3 WIPF1 TRAM1L1 CPNE8 DCLK2 SLC16A4 MX1 ZNF568 OSBP2 PLSCR1 FBLN1 CTSV CMC2 MCAM PRMT6 ANXA1 GLI3 GRHPR DDX60 LIMS2 DHX58 TGFB2 KIAA0319 RUFY3 RASSF3 CDH5 STAMBPL1 FAM169A AFF3 ZYG11A CPED1 SMPD1 NFX1 MELK JAG1 MBNL3 FURIN PRKD3 CPA4 HINT2 TUSC1 VGF MORN3 HPGD TRIM47 UTRN TRPV3 BFSP1 SOX6 BMP7 PCDH7 UBE2K ALCAM IQGAP3 FIGN IGSF5 PARP8 TMEM52B MT1G TOPORS RASSF2 IGF2BP3 LRRCC1 BASP1 CAV1 LAMB1 CRIM1 BCAP29 AARD EIF4ENIF1 TRMT44

Column: 41416_2025_3174_MOESM4_ESM.xlsx-UP_-_CLOSED-Unnamed_1; 41416_2025_3174_MOESM4_ESM.xlsx-UP_-_CLOSED-Unnamed_13
Genes (38): IRX6 BLACAT1 MT1G CDC42EP3 PLEKHG4B CST3 MAT1A MAP3K20 MXD4 ENTPD1 TSC2 MCM4 ZBTB38 ST7 POMT2 WNT7B EDN2 COL9A3 CLN6 ITGB4 HOXC9 SYT8 CREB5 SNX1 CDC6 KRTAP3-1 RBBP8 ZMYND19 EXOC3L4 TCEANC TGFBR3 HOXC4 FAAH JRK IGSF5 PREX1 UBXN8 RECQL4

Column: 41416_2025_3174_MOESM4_ESM.xlsx-DOWN_-_OPEN-Unnamed_1; 41416_2025_3174_MOESM4_ESM.xlsx-DOWN_-_OPEN-Unnamed_13
Genes (61): C1QL2 GYS1 PIGR SORL1 MAP3K5 OSBPL5 OGDHL MLPH HDGFL3 MYO5B WDR31 HSPA12A ALDH1A3 SUSD2 SLC44A4 CASKIN1 FRMPD1 TMC5 ASAP3 ATXN1 FA2H MYO15B TANC1 RCAN1 ETV4 TMEM120B PHGDH PIK3R1 ZSWIM4 ZNF217 ELAPOR1 GTF2IRD1 DAPK2 SNORC ADGRB2 PLPPR2 SLC25A37 RARA GGT1 PLIN5 APBB2 CATSPERB AUTS2 SLCO3A1 NT5C2 PROM1 KSR1 ATP7B ARHGEF40 C2CD2 BIN1 UPB1 BDH1 ABCA4 DENND5B CNGA1 TMEM123 BMP1 ARHGEF10L INPP5J PLEKHG1

Column: 41416_2025_3174_MOESM4_ESM.xlsx-DOWN_-_CLOSED-This_tab_contains_data_where_the_RNA_expression_and_ATAC-seq_peak_values_are_negative_e_g_low_gene_expression_inaccessible_chromatin
Genes (569): CHST11 MMP24OS IRAG1 ARHGEF10L RASAL1 GLYATL2 MANF PLEKHG2 CPNE2 BLVRB CLEC2D MAFB KAZN GTPBP6 HBEGF ACTN1 ROBO1 RPGRIP1 SLC6A8 FGFR1 TTLL3 POC1A CLIC4 SLCO3A1 DGAT2 ADCY5 CYSTM1 DENND1C SUSD4 C15orf62 RRAS2 SYTL2 TUBB3 SH3KBP1 ATP10B TWF2 PTER MPDZ LOXL2 EXTL1 JPH1 UNC5B AGO1 COXFA4L2 ACOT4 ETV4 SEMA4D SAMD12 DCAF4L2 PLGRKT IL6R VSTM2L PARVB CCSER1 MEAK7 GADD45G NEO1 ANKHD1 CLCN6 PEX14 SEC13 SLC38A12 CDCP1 FAM43A TTC21A ZNF853 SERINC2 ARSK MAPT PDE10A DNAAF9 SUMF1 DEPP1 ABR SERPINA1 PRDM1 DNAJC18 SMOC1 PYGM OXTR TNFAIP8 LAMA3 SPATA24 SLC16A9 SERHL2 PADI2 LRRC31 CALM1 MAN2B2 AVIL FAR2 OLAH PRKCH MAP3K12 CHKA PTP4A1 SNX2 SELENON ADGRB2 TCEAL3 CAVIN1 SNAPC3 EPB41L1 CBX4 C2 CLIP2 UPRT ETFB RASA3 DHRS7 TMCC3 ZNF197 SNORC CEBPD FYN GSDMC DDIT4 SIPA1 AK3 OTX1 SPRED1 ANO10 ZBTB47 RBM5 DNAJC22 WWP1 HDAC11 PUM3 JAK2 ARAP3 COL13A1 ELMO1 CD24 TINAGL1 CACNA1D UBE2J1 TMEM150A EXOSC7 PJA2 SAXO4 EYA2 ATG7 RNF39 APBB3 SPTBN1 SH3BP5 NAV2 SMARCD3 ASAP3 ZDHHC21 CEP120 GOLGA7B PLEKHG3 KANK1 CRAT LDLRAD4 CALB2 OSBPL5 PHLDA2 SLC35C1 ENGASE NRBF2 EDEM1 GRB7 UNC5A INPP5B TMEM229B GLDC RANBP6 DHCR24 GNAS ZNF264 CISH ZFHX2 MTHFR ST3GAL5 AZGP1 C4BPB IL4R UBC ZNF704 STK32C MCC FAM174A IL17RD SYNE3 ZMYM6 NSG2 CDC42EP4 TLE5 PGD ITPRIPL2 PLXNA2 EPHA2 LCN2 KRT81 YBX3 NDFIP1 PLCXD1 TRIO APC2 PIPOX KRT23 SLC1A5 SHISA9 PHLDB2 SRARP PDK3 LRIG1 SYTL1 JMJD1C PADI3 ECE1 PCDH1 ZNF607 SLC43A2 COL16A1 GLDN ZNF736 ALS2CL ZNF215 PSIP1 LCP2 VPS13D DLEC1 CCNG1 P4HA1 TMEM260 PFKFB1 SLC25A38 DUSP6 P2RY6 RNF145 FUT3 RFX3 SIL1 C13orf46 MYO18A SLC67A1 SNX3 PPM1M PTCH1 SPRED2 EMC3 TMEM40 STING1 KDM4C PTPRU RIC1 GPR160 ARSD ZC2HC1A SMIM33 HMGCL PNPLA7 MLPH SLC25A37 AR SRCIN1 CTSH CCNJL RASGRP2 MYO5B SQOR ARHGDIB TLCD2 HECTD1 CEACAM6 SPRY4 PHYKPL RHOBTB1 BHLHE40 SORBS3 DUSP4 NRG2 SAMD8 PRRT3 PSTPIP2 GABRA3 ACOT6 TADA3 ZC3H12A PLEK2 RAB11FIP3 COL6A1 WNT5A KLHDC7A SLC25A4 LMO4 GPRC5C SLC23A1 FAM53C PLPP6 PLEKHA7 EPHX1 CDKN1A POU6F2 PLIN1 PPIC GOLM1 DBNDD1 PTAFR MALL MATR3 TMEM44 CARD11 ITGA2 SLC7A11 IL20 ZNF217 PFN2 DUOX1 GOLGA8B CSF3R RCL1 ITGA3 GABBR2 FRMD1 FIBCD1 RHOA SORCS2 EPS8 FBXO41 VLDLR TMEM42 PTPRH MPP3 CD163L1 MXRA5 GRTP1 EDDM3A UNC5CL SH3PXD2B CD164 RNF152 ITGA1 NKD1 MTFR1L TTC7B ST6GAL1 INPP5J BBOF1 PXMP4 AUTS2 CPAMD8 TTC34 ARMCX5 RBFOX3 ARHGAP26 PNPLA3 BRD10 TJP3 PLCG2 TLR5 ABCC3 PANX1 TCF12 COMMD10 PHLDA1 ELAPOR1 LHFPL4 INPP5A TCAIM EIF4G3 GREP1 FFAR2 ICA1 ZNF160 ACVR2B AKR1B15 HACE1 JPH2 AKR7A3 TMEM120B GAS6 PLEKHA5 HSPA9 PLA2G2A CPXM1 SPACA6 THRSP SOX9 SPTB VASP NINL DEPTOR MST1 RELL2 SLPI CELF3 PROM2 PTGS1 KDM3B CDC37L1 BDH1 TM4SF1 SLC27A1 TBC1D16 PLEKHH1 SLC16A3 DDIT4L FBXO27 CEP85 MNX1 TTC39B ZNF251 STIM1 VIPR1 CEBPB KLK2 SLC6A6 CPD RIN3 SESN2 MZB1 PNRC1 ATP7B TMEM255B ZSWIM4 TRPV6 EPB41 ABCG1 ARHGAP32 MACF1 TSPAN9 FCHSD1 BRK1 SEPTIN9 TMF1 ITGA9 LY6E HDGFL3 NPC2 TGFBR2 SBSPON VSIG10L TRIM62 MBNL2 PGM1 PRDX2 CLMN ZNF556 CELSR1 ZBTB4 CD164L2 KRT86 PHGDH ERMP1 FAH FAM117A MCL1 PC FARP1 TMPRSS4 GTF2IRD1 MGST1 ERN1 TRAK1 UBE2W RASD2 RAP1GAP EPHB4 RAP1GAP2 FUCA1 PALMD AP1G2 SLC40A1 HSPB7 RARA STXBP1 S100A6 ZNF862 GPRC5B RNASE1 UHRF2 ADORA1 FASN PCBP4 TRNAU1AP LURAP1L PDIK1L ZNF630 RPS6KA1 LBP DHRS3 AKR1B10 MYL6 SNX9 GDF15 PPP1R1B ALPK1 GRB10 PLEKHG1 DMXL1 HDAC4 ZMYM4 TSNARE1 TBATA ATG14 NXPH4 TGFB3 CRELD1 TBC1D2B PDSS2 AKR1B1 EGR1 SEPTIN11 CLINT1 DTX4 ARF4 DDAH1 CIROZ PAQR7 PADI1 SLC2A10 MYEF2 NHSL3 ANK3 SDS UBA7 CEACAM1 PLAU ANKRD6 SLC22A4 EGR2 TNFRSF1A SUCLG2 SHISA5 MMP15 ATP2C2 AACS JUNB TTC36 TNIK LONRF1 CX3CL1 ITPR1 KIF21B ARMH1 ZNF445 RPS6KA2 GAA VSIG10 SEMA4B GIPR RERG SPATA7 CLSTN3 MAN2A1 MAN1C1 PROB1 ARHGAP40 EPB41L3 COL18A1 DMAC1 EIF4EBP3 SLCO2A1 DAPK2 CTNNB1 EPHB6 RBSN TKT CCDC149 PARS2 RRAGD EMP1 DDAH2 TRIB3 NUPR1

Column: 41416_2025_3174_MOESM4_ESM.xlsx-DOWN_-_CLOSED-Unnamed_1; 41416_2025_3174_MOESM4_ESM.xlsx-DOWN_-_CLOSED-Unnamed_13
Genes (567): FBXO41 MTFR1L RIC1 ZMYM6 SLC25A38 C13orf46 HDAC11 TLCD2 GTF2IRD1 APBB3 RPS6KA1 GADD45G CISH NHSL3 CLMN SUCLG2 TTC7B ARAP3 DGAT2 DNAJC22 PUM3 MAFB TTC34 CCNJL SLC6A6 PGM1 TTC21A PC CALB2 PIPOX TLR5 ZNF862 NEO1 ROBO1 KRT81 KDM4C RASD2 EYA2 EPHB6 RAP1GAP2 LURAP1L PTGS1 TBC1D16 WWP1 TMPRSS4 DBNDD1 SPTB TGFB3 SMIM33 SLC40A1 FAH GAS6 ZC2HC1A ICA1 TINAGL1 ITPRIPL2 CPD ARHGAP32 C2 TSPAN9 TUBB3 PFN2 ARMCX5 PROB1 CCNG1 SORCS2 INPP5A VIPR1 TTC39B FRMD1 AVIL NRG2 MMP24OS FYN ZNF264 MGST1 FAM174A SLC25A4 RPGRIP1 TTLL3 CRELD1 FUT3 RBFOX3 COXFA4L2 CD164L2 LOXL2 CEACAM1 PPP1R1B SMOC1 FARP1 NPC2 PCDH1 VLDLR GPRC5C P2RY6 JMJD1C FAR2 BBOF1 GABRA3 UBE2W PYGM PADI1 SH3PXD2B PLEKHG1 AKR7A3 SEMA4D ACVR2B MPDZ ABR PARS2 VPS13D SESN2 ZNF445 NINL ABCC3 AACS PTPRU OTX1 ARSK TGFBR2 GNAS TLE5 BLVRB C15orf62 LRIG1 SLC16A3 CEP85 SNX2 JAK2 PRRT3 GLYATL2 GRB10 FFAR2 DMXL1 AK3 HDAC4 TRIM62 DHRS7 SYNE3 DDAH2 RCL1 ZNF853 MAN2B2 ZMYM4 LRRC31 ST6GAL1 ATP7B CRAT GOLM1 PLCG2 NSG2 ETV4 RNF145 ARHGAP40 ZC3H12A SIL1 EGR1 HSPA9 PLIN1 SRCIN1 MAPT CTSH CELF3 TJP3 CD163L1 ENGASE RANBP6 TMF1 DUSP4 PTPRH ITGA9 SUSD4 ADORA1 PLGRKT ZBTB47 KRT23 LAMA3 EPHA2 VSIG10 MZB1 PLAU GDF15 CCSER1 SNAPC3 TMEM260 SLC67A1 PAQR7 GLDN EMP1 FIBCD1 LDLRAD4 SPACA6 BDH1 MATR3 MAN1C1 CYSTM1 HACE1 CX3CL1 PNRC1 RIN3 PSTPIP2 GRTP1 ITGA2 TRNAU1AP PDSS2 DHCR24 PHLDA1 ACOT4 OXTR CLIC4 VSTM2L SHISA9 DLEC1 GRB7 SPRY4 GOLGA7B PLCXD1 RRAGD COL16A1 AKR1B15 SLC6A8 ARHGAP26 GIPR LCP2 IL17RD CDKN1A GTPBP6 ANKHD1 DDAH1 PANX1 COMMD10 LY6E RASA3 SEMA4B GREP1 ZSWIM4 SH3KBP1 HSPB7 CTNNB1 LMO4 EIF4EBP3 PTP4A1 ERMP1 JPH1 LBP RHOBTB1 DTX4 SLC22A4 OLAH JUNB SLC38A12 ZBTB4 FAM117A EGR2 RAB11FIP3 DDIT4L RNF39 PNPLA3 ATG7 POC1A PLXNA2 SNX3 OSBPL5 AR RNF152 ITGA3 PTAFR PRDX2 ERN1 AKR1B1 EPS8 UBA7 DNAAF9 CLCN6 HMGCL PFKFB1 DEPP1 ANK3 CLINT1 TMEM44 PALMD ZDHHC21 DDIT4 SEC13 ZNF704 MYO5B CEP120 SIPA1 SLC7A11 EDDM3A PLA2G2A ADCY5 TMEM229B CAVIN1 PRDM1 PTER HBEGF SLC1A5 PJA2 TRPV6 EPB41L1 IL4R TMEM42 SPATA24 TKT CIROZ SDS IL6R PRKCH ZNF251 HECTD1 COL6A1 SPRED2 ACOT6 EPB41L3 CCDC149 UNC5A DMAC1 SRARP SPTBN1 RARA PARVB PLEK2 EXTL1 STING1 PLEKHA5 PLEKHH1 EPHX1 ARMH1 MNX1 SERPINA1 DHRS3 ARF4 FCHSD1 ITGA1 ST3GAL5 PGD TNIK TCEAL3 GOLGA8B CEBPD LONRF1 UNC5CL SBSPON PNPLA7 FAM43A SLPI NAV2 PDE10A BHLHE40 NKD1 YBX3 AZGP1 RELL2 INPP5J DENND1C EXOSC7 CHKA ZNF215 TWF2 EPB41 KAZN SHISA5 NRBF2 CDC37L1 MBNL2 RAP1GAP ZFHX2 TCAIM MANF FASN VASP BRK1 ZNF630 CLSTN3 CBX4 CPXM1 CPAMD8 SH3BP5 CALM1 CDC42EP4 RPS6KA2 TBATA UBC CLEC2D GAA ZNF160 SAXO4 PTCH1 ABCG1 MMP15 SLC25A37 KIF21B FUCA1 ECE1 SAMD12 PPM1M TMEM120B AP1G2 RBSN DEPTOR THRSP KLK2 IL20 NUPR1 DNAJC18 SLCO3A1 ELMO1 AUTS2 HDGFL3 EMC3 APC2 GABBR2 CACNA1D SLC2A10 MEAK7 IRAG1 MPP3 COL18A1 MALL ATP2C2 ANKRD6 DUOX1 FBXO27 PEX14 ATP10B GSDMC NDFIP1 ANO10 RNASE1 SYTL2 PXMP4 ALS2CL AKR1B10 S100A6 SQOR KLHDC7A EDEM1 KANK1 DCAF4L2 SNX9 SELENON GPRC5B RASGRP2 ZNF197 VSIG10L UNC5B EIF4G3 FAM53C COL13A1 SNORC TMEM40 SAMD8 RASAL1 SLC43A2 MAP3K12 ARSD PADI2 P4HA1 MCC ELAPOR1 RFX3 TADA3 RERG DUSP6 ASAP3 KDM3B DAPK2 SMARCD3 TSNARE1 UHRF2 MST1 GPR160 ATG14 WNT5A MCL1 PHLDA2 TCF12 PHYKPL SPRED1 EPHB4 ZNF736 SLC35C1 PROM2 GLDC SLC27A1 SPATA7 ETFB STK32C CPNE2 CDCP1 CLIP2 SLCO2A1 ACTN1 ITPR1 CELSR1 ZNF217 PLEKHG2 TMEM150A SLC16A9 SERHL2 KRT86 PPIC POU6F2 PCBP4 SUMF1 TMEM255B PHLDB2 MYEF2 TBC1D2B SLC23A1 FGFR1 ADGRB2 RHOA MYL6 STXBP1 MACF1 TNFRSF1A AGO1 TRIO CD164 CD24 ZNF607 PSIP1 TMCC3 ZNF556 INPP5B TM4SF1 UPRT LHFPL4 RRAS2 ARHGEF10L SERINC2 MAN2A1 SYTL1 RBM5 MTHFR PLEKHA7 CARD11 SORBS3 CHST11 BRD10 PLPP6 JPH2 UBE2J1 CSF3R ALPK1 MLPH NXPH4 PADI3 CEBPB PHGDH MXRA5 CEACAM6 PDK3 PLEKHG3 ARHGDIB LCN2 MYO18A TTC36 C4BPB SOX9 STIM1 TNFAIP8 TRIB3 TRAK1 PDIK1L
